Paper: PMC3618469
Source: Rummagene, which extracts columns of genes from supplementary tables. Genes are given as human symbols even where the study used another organism, and not in the table's order.

Column: v1.xml-Table_1-Locus
Genes (5): HTRA2, LRRK2, PARK7, PINK1, PRKN
